Paper: PMC2787713
Gene lists read by software from the paper's tables and supplementary files (Rummagene). Names were converted to human gene symbols, whatever the organism studied; row order is not kept.

Column: v1.xml-Table_1-Name
Genes (42): CCL1 CCL11 CCL13 CCL14 CCL15 CCL16 CCL17 CCL18 CCL19 CCL2 CCL20 CCL21 CCL22 CCL23 CCL24 CCL25 CCL26 CCL27 CCL28 CCL3 CCL4 CCL5 CCL7 CCL8 CX3CL1 CXCL1 CXCL10 CXCL11 CXCL12 CXCL13 CXCL14 CXCL16 CXCL2 CXCL3 CXCL5 CXCL6 CXCL8 CXCL9 PF4 PPBP XCL1 XCL2

Column: v1.xml-Table_1-Receptor
Genes (14): CCR1 CCR2 CCR3 CCR4 CCR6 CCR7 CCR8 CCR9 CX3CR1 CXCR2 CXCR3 CXCR5 CXCR6 XCR1
